Paper: PMC13597404
Source: Rummagene, which extracts columns of genes from supplementary tables. Genes are given as human symbols even where the study used another organism, and not in the table's order.

Column: v1.xml-Table_3-Gene
Genes (17): KMT2D, NOTCH2, MSH2, EGFR, TCF7L2, TP53, MRE11, ARID1A, AJUBA, PIK3R1, MTOR, BCORL1, PTEN, NF1, MLH1, CDKN2A, BRCA1
